Paper: PMC9830836
Source: Rummagene, which extracts columns of genes from supplementary tables. Genes are given as human symbols even where the study used another organism, and not in the table's order.

Column: 12906_2022_Article_3826.nxml--Unnamed_0
Caption: The docking of 3**4**  Molecular docking score for targeting small moleculesTLR4NOS2TGFB1NFKB1TP53MIFSYKMMP9PPARGXIAPPTGS2STAT3TNFCHRNA7PIK3CGIL2MAPK14AKT1
Genes (31): AKT1, CCR1, CD14, CHRNA7, CXCL10, CXCL2, CXCL8, ICAM1, IFNG, IL10, IL1A, IL1B, IL2, IL4R, MAPK14, MIF, MMP9, NFKB1, NOS2, PIK3CG, PPARG, PTGS2, SPP1, STAT1, STAT3, SYK, TGFB1, TNF, TP53, VEGFA, XIAP

Column: 12906_2022_Article_3826.nxml--Target
Caption: The docking of 3**4**  Molecular docking score for targeting small moleculesTLR4NOS2TGFB1NFKB1TP53MIFSYKMMP9PPARGXIAPPTGS2STAT3TNFCHRNA7PIK3CGIL2MAPK14AKT1
Genes (18): AKT1, CHRNA7, IL2, MAPK14, MIF, MMP9, NFKB1, NOS2, PIK3CG, PPARG, PTGS2, STAT3, SYK, TGFB1, TLR4, TNF, TP53, XIAP
